Paper: PMC12166308
Gene lists read by software from the paper's tables and supplementary files (Rummagene). Names were converted to human gene symbols, whatever the organism studied; row order is not kept.

Column: giaf065_supplementary_files_r3.docx-0-Gene
Genes (7): SRP9, KRAS, MUC3A, WBP11, TBL1XR1, S100A11, LAP3
